Paper: PMC11089003 (part 7 of 10)
Source: Rummagene, which extracts columns of genes from supplementary tables. Genes are given as human symbols even where the study used another organism, and not in the table's order.

Column: 41593_2024_1600_MOESM5_ESM.xlsx-APOE44vsAPOE33-gene
Genes (981): A1BG SUCNR1 PGLS POLD4 PADI2 ZC3H11A WNK1 SNRPD3 LILRB1 SQOR CELF2 CCL3L1 SELENOW CYRIB TAF10 BRD2 HACD3 FAM3C EIF4A2 WDR83OS SRPRA RPS14 RGS12 SMAP2 RTN4 TUBA1B HLA-E SMIM30 OFD1 FEZ2 CHIT1 ANXA5 MINDY2 ATP5F1C ATM SETX SNRPN PLPP5 PCNX2 ARMCX6 MEF2A GMFG POU2F2 PYM1 ZNF280D INKA1 IL6ST PLEK NDUFS2 YWHAH ATP5MJ MLXIPL DEGS1 SUSD3 RPS2 PPIA CCND1 ENTR1 TUT4 CFL1 LGALS1 SEMA4D DUSP1 RPL27 OLR1 FAAP20 PHIP RPS23 PARP1 SLC2A5 ZNRF2 SSH1 RBIS NPC2 PTPRE TMED10 RAB2A FCGRT MIA2 SLC8A1 GPSM3 FAM133B RPS27L FAU RBX1 SERINC1 RAPH1 MAML1 ZNF37A NDUFV2 PUM3 LAPTM5 RPL29 PLD3 CCNL1 CTNND1 EGFL7 RAMP1 CGAS TMEM156 NAA38 H2AC18 PLPP1 ITPRIPL2 VPS36 TAF7 WASHC3 ST6GAL1 PRR4 VDAC1 NRIP1 UBA52 CHD9 MSL1 SLC16A1 KLF6 TOP1 SAMD9 WASF2 PAPOLA RPS3A CFLAR TIAM1 LMO4 RPS25 PALD1 LPAR6 GALNT1 ZBED6 EIF3E BTG1 ASH1L TTC3 SRSF11 ABCD4 CHMP4A SMC3 HLA-DRB5 CIAO2A NSD1 MACO1 ELOC SAMSN1 USF2 GLUL CMTR2 BOD1L1 KCTD12 DNAJB6 RHBDF2 ADAM28 RPL32 MTPN RPLP1 COX5B GSDME DOCK2 WAPL EPB41L2 ATF4 COX7B MICOS10 GNAQ SMIM10L1 CD4 MTERF4 GPATCH2L PTGES3 TAOK1 RPS20 KCNQ3 FCGBP PCSK7 SKP1 ST6GALNAC6 ARPC5 CBL SELENOS AIG1 ATP6V0E1 CEP350 C3AR1 CYFIP1 JMJD1C ENY2 ADGRG1 TMEM147 TRIP11 LAMP1 ZNF106 KRIT1 CDV3 DOCK8 DELE1 GLS PNRC2 GSN ABI2 MICOS13 PWWP3A ARHGAP45 HLA-A AKAP13 FGD4 MAT2A PTP4A2 FOS RSF1 RB1CC1 RPL13 RPL21 ITGAM UBE2K MT-CO3 KDM5A KIDINS220 BAX NUDT3 CSF1R MRC2 ADA2 LGMN FSCN1 ZNF644 CDK11A PPP4R3B B2M RPL23 FCGR3A IL6R PLEKHO1 PLXDC2 BLOC1S1 PNISR GRN MMP24OS NUFIP2 OTULINL CEBPA ITGB1 DHRS9 RTF2 EIF3A JPT1 CLTA SYK ERO1B SMIM26 LIMS1 CKLF HLA-DPA1 METTL26 EIF1 APPL2 SF3B5 NAIP ATXN7 ABR BCLAF1 SPNS1 HNRNPA2B1 IL7R KIF5B CD74 EVL MYL6 SERBP1 PURA CHCHD7 RPL15 ATP5PF P3H2 RPL9 ZMAT3 HMGB1 MPZL1 SNX18 SMIM11 PPP4R3A PRMT2 RNASET2 OAS1 SELENOK OTULIN LAMTOR4 RAP1A BNIP3L RABAC1 ZNF655 PTTG1IP RUBCNL AK6 ZFHX3 PLAAT4 MTURN NOP53 HPF1 FKBP2 SH3BGRL3 ZMAT1 SNX13 SP100 RBM39 TMT1A TOMM7 CAB39 SPEN ZNF148 CMTM6 ERBIN IL13RA1 NRDC HAMP RGS16 DST TMEM59 ARHGEF6 EID1 TXNDC12 UQCRB DDX17 CYBA LILRB4 LRCH4 MT-CO2 CSF2RA AHCYL1 ICE2 SELENOP LHFPL2 GNG5 ADORA3 CNOT2 KMT2E COXFA4 KMT5B BIN1 NUCKS1 LY96 UBL3 NIPSNAP2 RPL22 NSD3 SPECC1 C19orf53 SERPINB9 TACC1 SELENOT GLIPR1 RAC1 HP1BP3 RBM25 IDS GGTA1 CAPZA2 RPL3 NDUFB2 RBM5 ZFP36L2 LCP2 EIF3G SYTL3 CEBPB MACF1 TFEC ARPC1B SPNS2 SEC22B UBE2L3 SORL1 GRK2 MCRIP1 ADPGK SF1 DYNLT1 LPP CORO1A MT-CO1 PSMA1 RPL28 PJA2 ID2 ROCK1 REL RAB29 RPS19 TMEM119 OGFRL1 ODR4 RICTOR GPX1 C1QA SRSF7 HLA-DRB1 PTMA SALL1 PAK2 CH25H DOCK10 VASH1 PTAFR ISCU DHRS7 NECTIN2 KHDRBS3 CDK5RAP3 UTP11 MSN MGAT4A ITPRID2 REX1BD TLNRD1 DOP1A ZNF207 KMT5A OSBPL1A HBB CTBS PNN ZNG1F SPCS2 IPCEF1 GGA2 EIF4G2 TRIM38 RNASE6 OAZ1 ATP5F1A GGPS1 ADAM9 MRPS28 HCLS1 ARL5A MT-ND2 PFDN5 SEM1 CTSH RPL31 VAMP8 RPL37A VPS4B MT-ND4 TET2 FNTA TASOR2 IL3RA MYCBP2 SCFD1 ATP5PO UFD1 NUMB CCL3 CD14 CALM1 GCC2 LUZP1 ZNF292 TMSB4X RAB4B CREBRF BTG2 RDX GIMAP4 JAM2 ATF6B DCAF7 RPL7 PYCARD IVD CCL4L2 ATP5F1D MRC1 CCNI LGALS9 U2AF1 NDFIP1 PRRC2C GTF2I CTTNBP2NL NCF1 NCKAP1L KIF20B MXD4 FYB1 NDUFAF8 NCK2 GUCY1A1 SELPLG BACH1 SPP1 CSDE1 SPATS2L BUD23 HCST GADD45GIP1 SYPL1 RNASE1 HNRNPC TMBIM4 PTP4A1 MAP3K2 CARD19 EVI2A PTPRC STMP1 RTRAF A2M TRIR AKAP9 SUSD6 NSMCE3 SORT1 LIPA SUB1 SERP1 MCL1 CIRBP UBXN4 RPS17 ARID1B DEK MYL12A MKNK1 LENG8 ATP5MK PABPN1 NFIC MX1 NCKAP5L PPP1R12A LAT2 IL18 SNRNP70 GLRX SF3B6 MERTK TRIM73 CYREN GOLGA4 OGA N4BP2L2 UBC QKI JUNB GOLGB1 SMIM29 APOC1 NDUFB3 NFAT5 SUPT4H1 SELENOF NUPR1 SLCO2B1 TGFBR1 SPRED1 HLA-DMB RSRP1 ZBTB1 BPTF GPN3 RAB5IF IFI16 TM6SF1 AIF1 MTLN FRMD4A CCL4 TENT2 SVBP DMAC1 LPAR5 RPS5 STX16 ELOB ATP5ME LUC7L3 VAPA SPCS1 IER3IP1 MYO1F RPS21 TAOK3 KMT2C NDUFB8 BLNK CTSZ TGOLN2 METTL9 LAMTOR2 HLA-DMA CNPY3 LRRFIP1 RACK1 PIP4P1 PPIG TLN1 LTBR ARHGAP21 PRH1 RHOQ TGFBR2 HSP90AA1 SFT2D2 BCAP29 RPS27A RPS6 TMSB10 APBB1IP CLEC7A ATP5MC2 RPL6 IER2 COX16 COPS9 AP2M1 HLA-DPB1 RPL10A PLAAT3 STAB1 RAD50 LIMD2 HLA-C MT-CYB NCBP3 ATP5MC3 BIN2 GIMAP1 ZEB2 PMEPA1 ST3GAL6 TLR4 TIGAR TUT7 PAG1 ALOX5AP APOE ATRX TUBA1A HSPA1A IKBIP SHTN1 LRRC8C SRSF3 SEC11A PRR14L SMARCA5 BABAM2 UBE2G2 GASK1B APLP2 RPL36AL MT-ND5 POLR2J3 PAXX RPL35 ENTPD1 VPS13C C6orf62 RPLP2 CFAP97 IFRD1 CELF1 SLC71A1 CDK12 SRGAP2C CEBPD VSIR DYNLL1 PIK3R1 UBE2D3 NBDY RPS16 PILRA ERO1A GNPTAB SINHCAF TASOR BEX4 ATP6V0B ATP5MG FMNL1 WASHC4 POLK GNAI2 ATP5F1B MTREX TMEM165 H3-3A RPS24 RNF213 SKAP2 PRKCA NACA COX4I1 FOXO3 BMP2K C1orf54 INAFM2 TPR LPCAT2 ZNF518A HLA-B DENND3 DBI KTN1 ZFAND6 ZFP36L1 SELENOH DDT ARHGEF40 MCRIP2 MOB1A SAT1 RPS18 TCF25 SRGN MBNL1 ACAP2 RPL26 HNRNPK FGD2 ARPC3 FOXN3 SMG1 RGS1 NAGK EEF2 EEF1D P2RY13 FBH1 TESC CHCHD2 RPL18A KCNMB1 CTSD NAXE PIGBOS1 EIF4A1 SHPRH RBM27 RO60 FOLR2 SPART FCER1G RPL23A ANKRD11 LEPROT RESF1 IL1B SCAF11 WIPF3 ERCC1 RNF166 RPL27A ATP5IF1 CD84 JUN SRSF1 DAD1 RPS9 MT-ND1 MESD KPNB1 APOC2 SERF2 WDR77 RPL10 C3 PLA2G7 LCP1 C1QB ZKSCAN1 LTC4S ATP2B1 PDCD6 RPL36A PICALM ARHGAP24 SH2B3 NUAK1 ATP5MF UQCR11 SLF2 HPGDS HMGN1 RPL18 ATP5MC1 GRK3 HLA-DRA MOB1B ATG101 ANKRD13D GATAD1 HSP90B1 SRGAP2B TM9SF3 MORF4L2 BAZ2B CD86 MIS18BP1 PHACTR1 FUS HNRNPH3 CCR1 BDP1 SOCS6 CHD2 SPTLC2 FMNL3 TAF9 SRSF5 NEDD8 S100A11 TTC14 BORCS7 EMB UTP6 RPL13A UBL5 GPNMB ATP5PD EML4 ATP8B4 HNRNPU DRAP1 TSPO MT-ND3 EEF1B2 WSB1 CDC42 CD9 UQCR10 SETD2 ANKRD12 RB1 ADAP2 ANP32A HNMT CSF3R POMP GGA1 SESN3 LRMDA PRKAR1A BHLHE41 XRCC5 YWHAB PILRB FGL2 BRWD1 LMO2 MRPL57 PKN2 ITPR2 NASP RPL24 IFNGR1 HNRNPA3 USF3 ZNF652 IL10RB MKKS PHF3 CAP1 TREM2 PRPF38B MCF2L MT-ATP6 RPS27 HPS3 H2BC12 MZT2B LRP1 TMIGD3 CD53 ARPC2 CEP170 TMEM273 SAMHD1 SCPEP1 ATP6V0A1 PSMA2 ALDOA CRK ARL6IP4 ZNF91 STAT3 CCPG1 ATP1B3 CDK2AP1 ACTR3 JTB GATM ZNF117 SIPA1 CYTH4 ARHGAP22 LGALS3 RETREG2 GATD3 SRRM2 MTDH ITGB2 STK4 LPIN2 N4BP1 MYDGF CEBPZOS RPS10 NKAPD1 BRK1 CSNK1A1 CREG1 FAM120A HHEX CX3CR1 TYROBP LST1 CIAO2B NAP1L1 NIPBL HM13 RAB5B HSPE1 CD68 EDF1 IRF8 PSAP BTF3 SNU13 IL17RA IGSF6 WDR74 RPS15 EVI2B GADD45B DDX46 SLC39A1 HAVCR2 GOPC SMYD3 CCL3L3 UQCRH NHLRC3 ATP5F1E ZNF430 DOCK4 SARAF NR3C1 TPP1 TMEM106A HNRNPM JUND LSM8 FMC1-LUC7L2 CHD4 GLMP TCEA1 ARID1A CNOT4 DIPK2A DDX5 KMT2A HIKESHI ZSWIM6 CPED1 RPS3 UBXN1 KHDC4 ATP5PB NKTR RSBN1L SGK1 CYBC1 APMAP PRRC2B MATR3 ARLN RPL4 RPS11 CCDC186

Column: 41593_2024_1600_MOESM5_ESM.xlsx-APOE44_ActivatedvsAPOE33_Activa-gene
Genes (1174): GLMP RPL7 FMNL3 KMT5B GLIPR1 RPS27A MRC2 NDUFAF8 EIF1AX HCLS1 DOK1 TMEM59 NAIP SELPLG CYBB SKP1 BRK1 ZFP36L2 ST6GALNAC6 RBMX CYREN HHEX LRRFIP1 ATP5IF1 PNN GNAI2 MXD4 TACC1 RBM27 GGTA1 SYTL3 PPP4R3A RPS16 YWHAH SEC22B SLC11A1 MS4A4A SEM1 S100A9 ARHGAP45 DENND3 KMT2A CANX DPYSL2 HSP90B1 ERO1B COTL1 GTF2I CAPZB MSL1 ATP6V0B COX16 MRC1 ASAH1 TMIGD3 SMG1 ABR APOC1 A2M CHCHD2 SMYD3 SMARCA5 LNPK PAPOLA VIRMA RUNX1 ANKRD11 PRKDC MIA2 CTSD VAMP2 SELENOS SMAP2 SKAP2 DNAJB6 WASF2 NUCKS1 IFNGR1 SRSF11 POMP CDK2AP1 PRH1 JUN BLNK RPL32 POGZ UBC SEL1L POLK ARHGAP24 PMEL CCNI SELENOH PLPP5 UTP6 BTG2 NFIC KRIT1 DIPK2A LRCH4 ATP5MC3 GNG5 ZBTB37 PIP4P1 IFI16 HPGDS PURA FSCN1 EGFL7 SNU13 PTP4A2 TAF10 MTPN CSDE1 RPS20 MACF1 KHDC4 HOOK3 MT-ND1 ATP1B3 GLUL HSPE1 XRCC5 HSP90AA1 RPL11 INKA1 SELENOW RASSF4 GOLGA4 NUMB MOB1B RPS2 SRSF2 KCNQ3 SRGAP2C CMTM6 RPL23A TCF25 HLA-DRB1 RPL21 VPS36 ATP8B4 METTL9 GPCPD1 CD53 AGR2 DDX42 PPIG ITGB2 GALNT10 KIDINS220 CKB LAMTOR1 CTBS GNPTAB EP300 MTREX USP6NL CREG1 REEP3 ANP32A CFL1 HNRNPH3 METTL26 H3-3A EIF4A2 ARID4A LPCAT2 SFT2D2 POU2F2 RGS12 HADHA RPL13 JTB MCF2L MAPRE1 HLA-A KMT5A VASH1 PRAG1 MRPL57 ZNF117 PFKFB3 HAMP GSN RPS25 CX3CR1 TPP1 ARL6IP4 ENTPD1 LUZP1 GATD3 LRRC8C ZNF292 OAZ1 SRSF3 TRABD FOXN3 CHIT1 DMAC1 RNF213 ARLN PILRA RNF166 RPS27 LTBR GAS6 SUB1 RAB29 APOE RBM41 NRDC TRAPPC2B DOP1A WNK1 ATP5MJ CHD9 MTURN FAM133B COPS6 MPZL1 CIAO2A EDF1 SPNS1 SCAF11 ITPRID2 SPP1 VAMP8 WDR77 MICOS13 BMP2K PET100 RPS15 HMGN1 CCND1 RAB2A AKAP9 TAF9 AKAP11 GRK2 MMD IL10RB RPL9 RPL4 LSM3 MT-CO2 SESN3 AGGF1 UQCR11 RETREG2 ADAP2 HNRNPK RPS18 RAD50 HLA-DMA MTERF4 RPS19 ARGLU1 ADCY7 LASP1 DUSP1 PLTP SPECC1 ATP5F1E RHEB RBX1 ANOS1 ST6GAL1 RPL3 SNX18 MCRIP2 TBXAS1 BUD23 SKI RAB4B LUC7L2 BACH1 SERPINF1 SERPINB1 RPS23 NIPBL SHTN1 SRCAP TASOR MRFAP1 CD86 CHI3L1 NIPSNAP2 CCR1 HSPA1A PADI2 PABPC1 RPS21 EIF3E PLD4 SMURF2 GUCY1A1 UTP11 RAB5IF PCSK7 HNRNPM RPS11 PLXNB2 IFI44L APLP2 OLR1 ZNF706 PRKD3 CD84 CIRBP GYPC FCGR3A RBM25 LILRB4 LENG8 FNTA CD81 CRK DYNLT1 GASK1B DBI TRIM38 CEBPD CAP1 RHBDF2 LY6E GPNMB ZFP36L1 WASHC4 TET2 CARD19 C1orf54 TERF1 LGALS9 NKTR MERTK LRMDA HACD3 RNASET2 DEK LMO2 HNRNPA3 KIAA0232 WDR74 NECTIN2 ALDOA C19orf53 PHF3 RPS6 MT-ND4 TGFB1 MYDGF POLR2J3 ATP5F1C STAT3 RACK1 BAZ2B LAMTOR4 GRK3 KIF20B TBL1XR1 ARPC1B RAMP1 RSRP1 UBXN4 PIGBOS1 ACAP2 PKD2 PJA2 CEBPA RPL29 LMO4 SEMA4D SPART CHCHD7 JUND RMP64 RPL36AL ARHGEF40 MT-ATP6 LAMP1 NPC2 WSB1 PRPF38B EVL RUBCNL ATP5PB UBA52 TMEM147 SCPEP1 N4BP1 MEF2A IQGAP2 BLOC1S1 HNRNPC FGD4 PTTG1IP RPL18A GLRX NCK2 MPHOSPH10 RPL35 C1QB NEK6 TIGAR PFDN5 SLC39A1 NUDT3 ARPC3 SPEN GPN3 CLEC7A NFAT5 BIN2 RRAGC ATG101 PSMD8 PLXDC2 CIAO2B PARP1 APEX1 RPL24 CALM1 ID2 RAPGEF1 RPL6 CCPG1 ZFAND6 SETX TAL1 SUSD6 CD4 NASP CHD4 RPL10 SLC16A1 ARMCX6 CALHM6 MYCBP2 NUFIP2 BNIP3L C6orf62 PGLS IVD NCBP3 TLN1 NDUFV2 RB1 LSM8 SF3B5 PIH1D1 ZNRF3 DDX17 TIAM1 RPS5 IGSF6 TRIM73 ATP5MK TUBA1A TTC3 PLA2G7 FMC1-LUC7L2 NAGK SNX13 ERCC1 CELF1 MIS18BP1 TMED10 LCP1 EML4 CSF3R MAFB DOCK4 NCKAP1L CAB39 CDV3 PLD3 BMPR2 SYNDIG1 ELOB SRPRA GSDME ATP6V0E1 MACO1 UBXN1 FKBP2 PTP4A1 FAM3C RPS24 PTMA SPTLC2 AZIN2 CREBRF DOCK2 CHCHD6 ARHGAP21 PRKCA NEDD8 GSTT1 HLA-E CEBPB NDUFB2 ELOC N4BP2L2 LAMTOR2 IREB2 CSF2RA IFIT2 ERBIN FUS ZNF207 RB1CC1 SRP14 IL6R TRAPPC10 IER3IP1 INTS11 CTTNBP2NL LILRB5 ARMH4 LEPROT TAB2 CTNND1 WIPF3 TESC BCAP29 TUBA1B PAG1 PLEKHO1 H2AC18 NUAK1 RIF1 HLA-DRA ATP5ME PUM3 NSD3 ELL2 TMED7 RO60 CLTC ZNF518A CD74 TUBB IER2 CCL4L2 RBM39 NAPA ATF6B OAS1 SENP6 MAML1 SERPINB9 ATRX DOCK10 MGAT4A APBB1IP MAT2A CCDC50 LIMS1 KCNMB1 DCAF7 NT5C KIF5B SRSF1 FCGRT CDK11A ATRAID FOXO3 SCAMP2 ZKSCAN1 MX1 C12orf75 ABI2 PRMT9 PRRC2B RPS27L ST3GAL6 ADAM28 NRIP1 SRGN CCDC186 JPT1 PILRB EIF4A1 BPTF ATP5MG TMSB4X NDFIP1 RPL10A PIK3R1 BHLHE41 SRSF9 SELENOK ADGRD1 NOP53 OFD1 ELOA HNRNPU EMB ZNF655 C3 ARID1B ARID3A MT-CYB RAB31 ARHGAP4 ZC3H11A RPL27A SEC63 ADGRG1 ATP5F1B MT-CO1 USF3 RTF2 IL18 SUCNR1 PHKB PPP1R2 TXNDC12 CYB561A3 RABAC1 PRXL2C EFCAB14 BEX4 SKIL AP2M1 EEF1B2 DMAC2L APOC2 PYCARD ERO1A TLE5 QKI NKAPD1 FEZ2 BRWD1 GATM TMT1A SQOR CYFIP1 ARPC5 CEBPZOS TLR7 RPL31 CAPZA2 RNASE1 ZNF791 RPS14 HM13 RGS19 GIMAP4 ARHGEF6 OGFRL1 PLAAT4 NAA60 AKAP13 EIF3L CCNL1 CXCL10 NCF1 NCKAP5L PGP NSD1 RAB5B CORO1A KHDRBS3 MDM4 LYVE1 SVBP MATR3 ATP5PD PABPN1 HIKESHI VSIR REL PDCD6 GCC2 SLF2 SCFD1 HLA-DPA1 SETD2 GALNT1 CYBC1 DOP1B DRAP1 SUSD3 PIP4P2 ABRAXAS2 S100A11 TGOLN2 RNPS1 MMP24OS CELF2 ICE2 MOB1A GMFG ITPRIPL2 ADORA3 MTMR4 RPL23 HAVCR2 C3AR1 COL8A2 TAOK1 HACD2 TMEM119 EVI2A CH25H TAOK3 RBM5 SLC25A45 TP53I11 RNASEH2C MCRIP1 MARCKS SELENOT CD37 ENTR1 IPCEF1 SSR1 RPS9 BABAM2 SELENOF APMAP TLR4 TTC14 GADD45GIP1 ANKRD12 TLR10 SUPT4H1 RPL27 SORT1 COPS9 LHFPL2 CHD2 MPC2 EPB41L2 ZNRD2 SORL1 PSMA2 TLR6 HNRNPA1 FYB1 DST BTG1 GPX1 MT-CO3 ZFHX3 EIF3K GPSM3 CDK6 EID1 RPS26 HNRNPF CYBA TSPO CTBP2 PPT1 PHACTR1 MRM2 RAB6A RASSF8 ARID1A MLXIPL GATAD1 PRRC2C PRR4 TOGARAM1 MYO1F MICOS10 CEP170 VPS35L GOLGB1 RPS17 BORCS8 MCOLN1 RHOG HPF1 LILRB1 MIF NAA38 CKLF CD68 SMIM30 PRMT2 SEC11A DDX39B SOCS6 BAX CFAP97 SFT2D1 RGS1 TLR3 SPCS1 IL1B CALM2 ATP5MF COX7B ZBTB1 HLA-C SELENOP NDUFB8 AHCYL1 ATP5F1A FAU TPR HDGFL2 TMEM9B SLC71A1 PYM1 SHPRH RPL7A SERF2 KTN1 SAT1 SLCO2B1 SERP1 KLHL5 MZT2B RSBN1L MYL12A TUT7 ADPGK NAP1L1 ZMAT1 PRXL2A ZBED6 PRKCD EEF1D CEP350 UBL5 NAXE CNPY3 KCTD12 TAF1D CHMP4A MKNK1 LGALS1 ITGAL ADA2 ETV5 NIBAN1 DDX5 OXR1 RPLP2 KMT2C ANKRD44 LDLRAD4 RPL15 WASHC3 MTDH RESF1 POLD4 SF3B6 OTULIN HLA-DPB1 USP36 LPAR5 CTSH RPL22 RPS6KA3 ROCK1 CDC42 AGO3 CDK5RAP3 HECA RPS10 FGD2 BOD1L1 RICTOR STMP1 CSF1R GGA1 GADD45B ZEB2 LPIN2 SLC71A2 ITPR2 QTRT2 MCL1 MORF4L2 MESD P2RY13 VMP1 PUM1 IFIT1 IFI27 FCGBP GGPS1 ATXN7 RTN4 PLAAT3 TAF7 CYRIB H2BC12 ALOX5AP NUPR1 YWHAB REX1BD CGAS NACA IL13RA1 ATP1A1 COX4I1 RAC1 IL17RA PLPP1 SMIM26 TOP1 SF1 PICALM ZNF91 RAPH1 SNRPD3 ACY3 IFITM3 STK4 TLNRD1 OGA CD9 ZNF430 PHKG1 CD83 SAT2 MYL6 IFRD1 PSMA4 GNAQ ETFRF1 ARHGAP22 SRGAP2B SMIM29 RNASE6 TMBIM6 UQCRB ATP2B1 TGFBR1 DAD1 EIF3A FAM120A SRSF7 PPP4R3B NSMCE3 MT-ND5 PLEKHB2 COX14 DDX46 FKBP15 LAPTM5 SH2B3 SYNGR1 TREM2 USF2 ORMDL1 EVI2B TCEA1 CCL4 VPS13C RHOQ STK17A MRPS28 FCER1G JAM2 PNISR ATP6V0A1 LGMN WAPL PSMB1 FOLR2 MRPL58 MTHFD2 SRGAP2 MBNL1 B2M ATP5MC2 ADAM10 TUT4 ATF4 LIMD2 CTSC LAT2 TRIR CCL3L1 SP100 P3H2 YIPF4 SINHCAF DOCK8 ATM MIGA1 PLSCR1 CTSL CCL3L3 TFEC IRF8 ATP6V1B2 PCNX2 HMGN3 KPNB1 HPS3 TASOR2 PHIP KLF6 SIRPA JUNB NDUFB10 SLA IFIT3 PWWP3A SH3BGRL3 TM9SF3 TENT2 A1BG EIF3G GABARAPL2 LGALS3 HNRNPA2B1 PNRC1 SERINC1 BID SPCS2 ARPC2 RPL18 PMEPA1 LST1 PSMA1 SPNS2 HLA-B ITGAM CSNK1A1 RPS3A MTLN UBL3 RTL8C SPRED1 HRH1 HCST DHRS9 NBDY BORCS7 WAC SYPL1 SALL1 CPVL SLC49A4 DELE1 LRRC39 PALD1 HLA-DMB DDT FMNL1 TMEM106A PTPRE TMEM165 CNOT2 TYROBP BCLAF1 PDPN CYTH4 DHRS7 MT-ND3 RBIS BTF3 LPAR6 ISCU CCDC88A MYL12B ATP5PO NDUFB7 ZNG1F TMSB10 U2AF1 CBL HP1BP3 TRIP11 ISG15 PNPLA8 SLC25A37 MAP3K5 SPATA13 ADAM9 ATP5MC1 TGFBR2 FRMD4A DIAPH2 MKKS ZMAT3 RHOA OTULINL JMJD1C ZNRF2 RAP1A MINDY2 CMTR2 TMBIM4 TRAPPC14 PTAFR RASGEF1C LRP1 SAMSN1 ARL5A SRRM2 PAXX FAAP20 SRSF5 SMIM10L1 ODR4 ACTR3 AIF1 SNRNP70 LPP ST8SIA4 RPL13A CZIB REEP5 HLA-DRB5 DYNLL1 PTPRC RTRAF CCL3 IDS MT-ND2 C1QA PLPBP WDR83OS CFLAR PNRC2 PSAP RGS16 RPL36A RGCC SGK1 RPL26 RPS3 SNRPN NDUFS2 UFD1 FOS PPIA BRD2 ATP5F1D LCP2 CPED1 SLC2A5 APAF1 RSF1 HMGN2 HMGB1 PABPC4 SAMHD1 EIF1 SARAF GLS BIN1 ATP5PF MAP3K2 EEF2 EIF4G2 CENPX MSN AIG1 TMEM156 UBE2K PRR14L TMEM273 ZNF280D SERBP1 LUC7L3 FGL2 SLC8A1 IL6ST AK6 THAP12 VPS28

Column: 41593_2024_1600_MOESM5_ESM.xlsx-primary_enriched_vs_all-gene
Genes (373): NUCLEOLIN DOCK8 MAF ITM2B RPL22 PIK3R5 RNASE1 CALM2 JAZF1 SPTLC2 TMSB4X POLD4 OLFML3 FCGR3A ST6GAL1 RIN3 SERPINB9 MLEC SRGAP2C PDE3B RPL21 IRAK3 TMBIM6 ATP5MC2 MEF2C TENM4 SPINT2 RPS29 DDIT4 LTC4S PPIA RPS4X FYB1 TUBA1A HSPA8 LRMDA HNRNPA3 OTULINL CYBA PTPRJ TYROBP RPS5 RPS13 ARL6IP5 MT-CYB DDX5 NFIA CHST11 P2RY13 SERPINF1 MYDGF GALNT2 RPL37 MAML2 FTH1 NPC2 SARAF FTL DSCAM B2M ACTB RNASET2 YWHAH LAPTM5 LRP4 RAB31 INPP5D IFNGR1 SH3TC1 CYBB PNRC1 PLD3 KHDRBS3 GAB2 GAPDH RPS21 CTSC RPS12 DIP2A SMAP2 HS3ST4 TEX14 CALM1 RPL15 SH3BGRL3 MTHFD1L IER3 HMGB1 SH3RF3 ARHGAP15 RPL34 ATP5F1E HSP90AB1 RPS25 RPS10 ARL17B PLD4 RPL35A CD63 CD84 RPL26 KDELR2 RUNX1 RPL18A CFL1 CCND1 RPL39 FKBP5 RPL29 RPL9 MT-CO1 BST2 DOCK4 TLR4 FOXO3 SLC3A2 FAU FOXN3 RPL30 CHKA RBM47 AKT3 RPL14 RPL28 TAB2 GLIPR1 RPS18 CAMK1D WDR83OS EIF4A1 NRIP1 PIAS1 SERF2 C3 FAM177B CH25H RPL3 RPL19 ZFAND3 PLXDC2 RPSA RPL10 RSRP1 UBA52 ZBTB20 SFMBT2 RPL11 DIAPH2 TBC1D16 APBB1IP FHIT ABCC4 PPIB TPT1 PDIA3 SYNDIG1 CPVL ITPR2 SHTN1 MATR3 PREX1 GNAS GADD45B RPL6 ZNF609 FCGRT ARHGDIB ZNF846 RPS14 ARPC3 STAG1 CD68 MAML3 YWHAB SNX29 RPN2 KCNQ3 ARHGAP24 CTSZ MT-ND4 PTMA MEF2A RAD51B RPL32 APOC1 TLN1 PRKCH CST3 H3-3A MARCKS APOE CARD11 NAV3 UBB CELF2 MT-ATP6 ST6GALNAC3 CALR MT-ND5 EEF1A1 RPS3A MT-CO3 TUBA1B ATP6AP2 NACA OAZ1 ETV6 ITM2C ARHGAP26 BTG2 RPS7 CACNA1A KLF2 RPLP1 PALD1 SRGAP2B SUSD6 SRGAP1 C1QC GRID2 BNC2 AUTS2 PRDX1 SERPINE1 ANXA5 ELMO1 RPS3 RPL37A FOXP2 ARPC1B VSIR SPIDR LDLRAD4 TLR10 BIN1 RPS2 ZFHX3 IL1B ARL6IP1 PFN1 USP53 DISC1 HSPA5 ADORA3 TMIGD3 ABR FOLR2 PLEKHO1 ANKS1A APLP2 PICALM AIF1 IGSF21 RPS27A RPL18 WWOX SLC2A5 SUMO2 CPEB3 MED13L ERP29 RACK1 SUCNR1 GPX1 PDIA6 ABCG2 SMURF1 RHBDF2 ELL2 OXR1 TCF12 RPS27 S100A11 ZFP36L1 MYO1F TBC1D22A EIF1 CSF2RA GNG7 RPL24 CD81 FAM149A ARID1B SPP1 GNAI2 EPB41L2 FCHSD2 SRRM2 IGF1 RPS28 RPS15 EXOC4 CX3CR1 SSR4 RPLP0 RPL8 ANKRD44 NDUFC2 ALOX5AP ATP6V0B ZSWIM6 PDK4 DIP2B GNAQ RHOB CANX CCL2 SLC8A1 BOD1L1 NPM1 RPS26 FGD4 SSH2 EEF1B2 HNRNPA2B1 IGSF6 MYL6 CYRIB HLA-E NHSL1 JUND CORO1A IER2 ARL15 SDK1 CKB CSGALNACT1 FAM133B H3-3B TBC1D5 RPL7A NCOA3 SLC1A3 CCND3 IMMP2L SUMF1 TGOLN2 MS4A7 RCSD1 ACTG1 BCAS3 TGFBR2 A2M NINJ1 MNDA YBX1 KANSL1 RPL12 HTRA1 RPL41 MT-CO2 SRP14 RPL13 CTSD RPS23 RPL5 RPS15A RASGEF1C AXL FCER1G TBXAS1 TREM2 FRMD4A C1QA RPS8 TMEM156 ARHGAP22 PTEN HSP90B1 UBE2E2 SRGAP2 BCAP31 RPS24

Column: 41593_2024_1600_MOESM6_ESM.xlsx-Expr-gene; 41593_2024_1600_MOESM6_ESM.xlsx-GWAS_studies-gene
Genes (99): CLNK NME8 SLC24A4 ADAM10 PRKD3 SORL1 HLA-DQA1 NCK2 BLNK TMEM106B CD33 SORT1 LILRB2 HLA-DRB1 MS4A6A ANK3 JAZF1 WDR12 SHARPIN USP6NL CELF1 SPDYE3 CLPTM1 ICA1 SEC61G DSG2 IL34 HLA-DRB5 EED SIGLEC11 CNTNAP2 DOC2A SPPL2A UMAD1 BCKDK EPHA1 TREML2 INPP5D HS3ST5 MEIOSIN TSPOAP1 SNX1 PICALM TREM2 ACE MME ADAM17 ABCA1 PLEKHA1 SLC2A4RG RHOH IDUA HESX1 CD2AP MS4A4A PTK2B GRN MINDY2 KLF16 ABCA7 SPI1 TNIP1 UNC5CL APH1B RBCK1 RASGEF1C MYO15A WNT3 COX7C BIN1 FOXF1 ADAMTS1 SCIMP CTSB HS3ST1 ANKH ALPK2 ABI3 KAT8 ZCWPW1 MEF2C ADAMTS4 CTSH TSPAN14 MS4A2 CR1 EPDR1 ECHDC3 MAF CASS4 PLCG2 CLU APOE APP WDR81 FERMT2 RIN3 TPCN1 PRDM7

Column: 41593_2024_1600_MOESM6_ESM.xlsx-DE_Heatmap-gene
Genes (54): APOE RBCK1 ADAM17 MS4A6A RASGEF1C PICALM SEC61G SPPL2A SNX1 TNIP1 ANKH CELF1 CTSH ABI3 NCK2 TREM2 MAF CLPTM1 KAT8 CD33 CNTNAP2 RIN3 ABCA1 PLCG2 TPCN1 HS3ST1 CD2AP SCIMP ADAM10 CTSB CASS4 BLNK MEF2C SORT1 RHOH HLA-DRB1 USP6NL APP MS4A4A GRN COX7C INPP5D HLA-DQA1 HLA-DRB5 SORL1 PRKD3 SPI1 HESX1 TSPAN14 LILRB2 EED MINDY2 BIN1 ICA1

Column: 41593_2024_1600_MOESM10_ESM.xlsx-HM-gene
Genes (1152): ARL4C ADGRE2 AKAP13 ST8SIA4 C1orf56 GIMAP4 RBM25 CYCS ATF6 CCL3L1 SLC3A2 TNFRSF1A CCDC47 DNAJC3 GPNMB RPL12 CALM1 GSTM2 SERINC1 RPS25 H3-3B TRAF3IP3 IGSF10 PLIN2 FOLR2 FILIP1L IFI35 C1QC COLEC12 BCL2A1 ACTR2 TNRC6B TNF PTPRE RPL24 C3 C12orf75 WASF2 RHOB CD163L1 SLC25A5 MBD4 PNN GYPC PTP4A1 BAZ2B DPP7 IFI44 CAPZB RPS23 RPS3 RGS1 CD300A CD37 TYROBP GTF3A ISG15 SLC11A1 SYPL1 BOD1L1 DUSP1 HPS3 CCL4L1 PLD4 FCHSD2 LIMK2 DDOST COX7B IVD ALOX5AP EGR1 POLR2L SMC1A NEK6 SFMBT2 IRF1 SHPRH WWP1 ZNF207 TET2 BRI3 IMPDH2 CBL TUBB4B ZSWIM6 PPA1 VDAC1 NENF SH3BGRL CMTR2 TFRC CNPY2 RPL23 MYO1E APPL2 KCNJ2 CTTNBP2NL MS4A6A NPC2 CCNL1 B2M GAL3ST4 EIF4A1 CD44 HSPE1 LGMN LDLRAD4 NSA2 RPS9 CD58 RUNX1 POU2F2 RCSD1 SUSD3 GPR65 ARLN TM9SF3 HLA-DRB5 CREG1 PLEK PARP14 PLAUR IL1B UXT GLDN RPLP1 ELK3 IRF8 RPL37A SNRPD1 GNG7 RHEB RPL27A TLR4 KDELR2 RASGEF1B RPL9 DIP2B FIRRM STX7 BST2 NDFIP1 DEGS1 UQCRB S100Z IFIT1 ACTB SLC4A7 HPGDS EBI3 CHIT1 RPS27A HTRA1 DIP2A GPR84 S100A13 IKBKB IFI27 MYO1F RAB13 PCED1B RBX1 GADD45B CD99 RPL39 MIF RPL10 TMEM50A ATP2C1 UCP2 WLS RPL36 SRGN DELE1 TNFAIP2 ATP2B1 TM6SF1 SPCS3 RPSA CD46 TPM1 ALDOA CST3 ADA2 CXCL8 CSF3R ACER3 PRDX4 TAF10 CDKN1A HSPA1B IL13RA1 MRPL14 EVI2B ZNF644 CLSTN1 CD33 AOAH OS9 OFD1 SMCO4 EIF3F FTH1 TGFBR2 ATP1B1 PPIA ZNF91 FCGBP GSN AIF1 CD69 GIMAP8 GPX1 HSPB1 ERP29 ITPR2 RPL38 VIM TMCO1 SMS M6PR RPL18 S100A4 LUZP1 LY6E SPNS2 UFL1 RBPJ DDX21 TNFSF15 RBM6 ABRACL ZNF721 SRGAP1 RPL14 NRDC FMNL3 RPL3 MGST2 SON CSF1R CIMAP1B REEP5 PPT1 ITM2C RPL8 NCF1 PTGS1 DNAJB1 ATRAID RPL17 ATRX HLA-A MS4A7 MX2 DAD1 HSP90AA1 CLK4 RPS13 RNASE1 MTHFD2 IRF7 IL1A DOCK8 SENP6 MAP4K4 USP36 TRIM38 POGLUT3 PALD1 COX6C GPR183 PDIA3 GABARAPL1 LDHA CCL3 CD163 OAS3 GATM RPL23A DYNLL1 PLK3 CYFIP1 ST6GAL1 SF1 BDP1 NDUFA6 ACTG1 IQGAP1 USP53 SLC1A3 SALL1 ANP32B ZNF148 FYB1 IL18 SLC8A1 BLOC1S1 ZNF280D OAS2 PLSCR1 BBLN SLC31A2 SSR1 ACAP2 TYMS ARHGAP18 RBM3 IRAG2 SPECC1 ITM2B RPL29 RNASET2 TOMM7 AP2S1 MX1 COX6B1 LITAF LAP3 ATP8B4 ASAH1 CX3CR1 DDX6 IFNGR1 NKTR HLA-B MAML2 RPS6 MAF CD48 RPN2 RPS5 SRSF11 NACA NRP1 RPS3A APOC2 PRELID1 ASAP1 DDIT3 NME3 EIF3K HSP90B1 PIM3 MYCBP2 RB1 ATP6V1F MEF2C LPIN2 SDCCAG8 UNC50 SAMSN1 HLA-DRB1 JKAMP PTPRG NSD3 YBX1 RGCC RGS16 KCTD12 CPQ EEF1B2 CCNI NME1 COX6A1 KLF6 RBM41 ABCA1 RPL36AL CD74 MYL6 LEPROT TYMP TNFSF10 LGALS3 CTSL MAML3 TBC1D9 MLEC LHFPL2 RPL34 G0S2 NFKB1 RSAD2 APBB1IP ASH1L KMT2A SPINT2 SNX13 EGR2 STAB1 PDPN RPL21 SIGLEC1 RASSF4 VAMP8 PNISR ROMO1 IL6ST IGFBP4 FRMD4A GPSM3 SERF2 GATAD1 ZFP36 EMP3 SPCS2 TNFSF13B CCL4L2 NDUFS5 DNAJC10 CEBPD QKI OTULINL SLC25A6 ALCAM IER5L SPEN MILR1 CALHM6 LGALS1 PKM TLR6 JUND PRKCA RPLP2 CYSLTR1 BPTF ATP5F1E TMEM176B RERE FOSB HLA-DPA1 MAMDC2 CSTB TNFAIP3 HLA-DMA COMMD3 TIAM1 DYNLT1 CHD9 NIPBL METRNL USP15 SKIL MDM4 RPS27 ADAM28 HIGD2A RPL10A ANXA5 MS4A4A IPCEF1 CALR RPS10 RNF144B SDCBP MAN1A1 ZFYVE16 HIF1A MMRN1 SRRM2 EEF1A1 C1QA FKBP5 HERC5 COX17 SERPINB6 HLA-C IER2 KANSL1 PRPF38B DDX46 FAM107B NPL RASAL3 GNB4 PRMT2 JUN IFNGR2 SF3B1 SIPA1L2 KDELR1 OCIAD1 LST1 ZNF652 ZFP36L2 CASP4 RPS16 YIPF4 CCDC88A LILRB2 HMGB2 MPZL1 ZNF638 YWHAH ATF6B TTYH3 MNDA LRPAP1 GPR34 ZNF708 BHLHE41 RPS7 LGALS9 PARP1 TRIM73 SORL1 CHD7 RPL19 PMAIP1 MKNK1 MCTP1 NFKB2 RPS20 CTSD IGSF6 SH3KBP1 SEL1L SNX6 PABPN1 GOLGB1 MAP3K5 PPIB TSPO SLC39A10 MAML1 RACK1 CLTA ARHGAP12 DNAJB14 GLIPR1 NPM1 CFL1 IFIT2 BAZ1A SCAMP2 ABCC4 EPS15 AP1S2 GRINA PTTG1IP NOP53 IRF2BP2 GCNT2 DNAJA1 MACF1 PPIF STING1 EGR3 SYT6 NHLRC3 EPC1 MED12L XRCC5 H4C3 ZFHX3 FEZ2 RGS10 CSGALNACT1 RPL5 LDHB UBE2E2 RPL35A DUSP2 GRAMD1A CSF2RA ARID5B ARHGEF40 TECR DDX17 CYTL1 SCAF11 NDUFB1 HMOX1 ABI2 CFD LPCAT2 SIGLEC8 MPHOSPH8 CAPG CEP170 CCR1 TNIP3 LYST SRRM1 RPL13A VPS13C DOCK2 DOCK4 RAMP1 RGS18 LPAR6 PLXND1 BTG2 SMYD3 HSPA8 TRIP11 JMJD1C ZNF302 GOLGA8A RPL32 RPL11 SELPLG OLFML3 ATP5MK CYRIB HNRNPA2B1 PTPN14 TLR10 AFF1 CYTH4 CACNB4 CD36 RPLP0 ANKRD22 CCDC50 KTN1 TMBIM6 RPL7A RPL36A ZEB2 ARHGAP21 UBE2J1 LY86 HNRNPA1 S100A8 PYGL SEMA4D IFI44L ICAM1 GIMAP1 JAK1 SLC25A37 IFT74 EID1 FCGR3A RAP2B RPL18A TMED4 TMSB10 SRM ZNRF2 SUCNR1 A2M COMT PFN1 CLIC1 HLA-DPB1 PDIA6 DDIT4 MPP1 MCF2L2 RPL35 ME2 PMEPA1 NFKBIZ RPS21 CPM NAIP C19orf53 COX7A2 TLN2 BCAP31 AIG1 HACD3 MT2A CRIM1 CD9 IKZF1 TLE4 RYR1 ATP5MG EPSTI1 RPS24 BAG1 RNF149 TREM2 RNF13 PLA2G7 TMT1A EZR VSIR EIF3G PJA2 RSRP1 CD302 RAN DAB2 TGFBI SLAMF7 B3GNT5 ITGAM ARSG MBNL1 CD81 FAM133B TAP1 C12orf57 CYBA NAGK PICALM ATM IER3 MT-ND1 HSPA1A TMEM59 NRIP1 LYVE1 OSGEP HRH1 MCL1 SPP1 CTTNBP2 LAPTM4A C3AR1 CANX JUNB FERMT3 ATF7IP TGOLN2 SELENOP IFIT3 RTN3 PARP9 TMX1 PHPT1 KIF20B EEF2 SPNS3 TPI1 DENND11 HLA-F EMB COPS6 MIS18BP1 RPS4Y1 OLR1 DBI EIF3H GUK1 RPL4 CEBPB COX4I1 CHI3L2 CLIC4 CECR2 FTL RPS15A XAF1 TBC1D22A SSBP2 PREX1 UBE2L6 CCL3L3 PPDPF HLA-DQA1 GPM6B CXCR4 IFRD1 PSME1 SMC5 TMEM179B EEF1D SH3BGRL3 CH25H COX7C IGSF21 SNRPG STMN1 SCN9A SLC2A3 PTMS IFIH1 SRI MSR1 ITSN1 BTF3 TIMP1 MAFB KMT2E ZNF90 CAP1 TMIGD2 VMP1 PHACTR1 CHCHD10 QSER1 RBMX DSE RPL26 SPARC HSP90AB1 ARHGEF6 JAG1 NR4A2 SNRPF MIA3 IQGAP2 PFDN5 RGS2 GPX4 XBP1 EIF3E NT5C DIPK2A SARAF TLR2 CCL8 MARCKS NFKBIA GNPTAB COX5A TAX1BP1 EIF3L MRC1 EIF5A ATOX1 CTNND1 CKB TPT1 ARGLU1 RPL7 RAC1 RND3 TMEM119 ORMDL1 SAMD9L NFKBID S100A11 P3H2 RSBN1L SQSTM1 MTSS1 AP1B1 TSPAN4 RCBTB2 MESD PLTP CYBB MTDH RPL6 PLAAT3 NRP2 CCL4 HSPD1 SLC43A2 RPL15 CPED1 HLA-DQB1 TMA7 DOCK10 IFITM3 TLN1 ENTPD1 ACY3 SERPINF1 PPP1R10 PSMB9 FXYD5 CCND1 ABCG2 PTPN2 NDUFB2 KDM7A CD83 FGL2 IL4I1 TMSB4X LEPROTL1 TXNDC12 RPS11 TXN COX8A EDN1 EVL TLR1 GTF2I GSTO1 UBA52 TM9SF2 NCKAP1L ARL4A SETD2 CPVL CXCL10 TOP1 UQCRH TUBA1B EIF1 EIF4G3 KCTD7 LPAR5 EPB41L2 SEC61G RPL28 POLD4 WDR74 GAPDH SHTN1 CDC50A PRP4K CELF2 VEGFB GIMAP7 PPP1R14B PLAT RPL31 IL3RA TNFRSF13C CD209 PSAP ZRANB2 UBL5 PABPC1 HINT1 OSBPL11 LRRC4 LIPA IFI30 RELB RPS28 UGCG FGD2 SMDT1 BCL6 PDCD5 SEC11C APLP2 RPL37 HNMT RIN2 RPL22 HNRNPH1 ELOC SMAP2 MERTK TSC22D3 VASH1 NCKAP5 RPS4X LUC7L3 ZFP36L1 YBX3 PIK3AP1 RNASE6 IER5 PELI1 RSRC2 ITPRIPL2 PPP6R2 SETX SSR4 LMAN1 PPM1G RPS2 ZMAT1 AAK1 ARHGDIA TUBA1C TOP2A NDRG2 OST4 RBM19 NAV3 ZYX ANKRD44 BROX RABAC1 SLC15A2 BLVRB SOCS6 ELOB CALM3 SLC7A8 NSD1 LTC4S LAPTM5 FCGRT C2 PSME2 NOP10 NBEAL1 BIN2 STAT1 PSIP1 TMEM176A SP110 CLEC7A SNRPD2 VTI1B SLC2A6 CD14 GCH1 SNX18 RNPC3 TNFAIP8 ID2 MRC2 MYC SCPEP1 PSMB8 ANKRD11 FABP5 DHRS9 DEPTOR TAL1 PTAFR P2RY12 FUS MT-ND4 ADAP2 COXFA4L3 CREM NAMPT DIAPH2 KCNQ3 RPS15 RBM39 DGKA RPS29 HP1BP3 ATF5 ZNF292 RPS8 HBEGF CENPF SLCO2B1 RPS14 RPL41 HEXB RPL13 COMMD6 PIK3R1 ALAS1 RPS19 RPL22L1 ANAPC11 ARL6IP5 SEC62 USP34 TUT4 TRIM44 OTUD1 OSM CD53 MEF2A SCIN LILRB5 CD28 GSTM3 HAMP ACSL1 PRDX1 NUDT3 CD86 SOD2 CHI3L1 TP53INP1 MT-ND2 RPL30 PLXDC2 EIF2AK2 ADRB2 PTPRC IFI16 SIGLEC10 NPC1 FOS CD84 RGL1 TRAM1 CCL2 SGK1 MT-ND3 SLC9A9 F13A1 ZDHHC14 IL1RN S100A9 GTF3C6 DRAM1 NR4A1 LRRC8C SP100 GAS6 TBXAS1 SESN3 ZKSCAN1 NIBAN1 PAQR8 USP33 RPL27 MTMR4 MED13L MCF2L FOXN3 ATP5ME MKI67 CCS P2RY13 N4BP2L2 PHF3 HLA-DRA PSTPIP2 TBCA LMO2 PCM1 CD4 TERF2IP HMGB1 PTGER4 COPS9 PPP1R15A IL6R GCC2 ATP6V0B ENO1 RPS12 INPP5D SYK CNPY3 MZT2B IFITM2 SNX3 HES1 IFI6 MTUS1 CKS2 PLXDC1 NAP1L1 TTC14 UBXN4 H2AZ1 SRGAP2 ELMO1 ADGRG1 PKN2 FAU IGF1 PHF14 BLNK KLF2 RESF1 APOC1 ATP5MC2 RPS18 RPS26 ZNF141 POGZ TNFRSF11A SQOR

Column: 41593_2024_1600_MOESM10_ESM.xlsx-tCRM-gene
Genes (618): IRAG2 IFI30 ISG15 RPS3A EPC1 NFKBID RPS2 CSF2RA RPS6 SLC29A3 RPS23 CNPY3 PTGS1 DNAJB1 SCAMP2 RPL18 SPRY2 PLD4 RPL27A NRARP OSM HES1 RGS10 MYO1F FYB1 RPL7 RPL27 EGR2 HLA-DRB1 MT-ND4L EEF1B2 CD74 EIF2AK2 IFI44 RPS19 ARHGAP22 BLOC1S1 PPIA CSF3R HINT1 LGALS3 RNASET2 EEF1A1 GIMAP1 CD163 ANKRD44 RGS19 IL3RA ALDH2 YBX1 ELOB MX2 RPS27A LY6E HSPA6 SMC1A ACY3 RPS25 PSME1 MPEG1 TRA2B BLNK CKB HERPUD1 SAMD9L IL6ST SPNS2 EMP3 DAZAP2 RPL30 NUCLEOLIN IPCEF1 RPS12 RPL35A TOMM7 SFMBT2 NFIC CSTB SELENOP JUNB CSRNP1 ATP1B3 PNRC1 RPL32 GAPDH CD63 UBC PLSCR1 MT-ND5 EPS15 TM6SF1 HNRNPA0 SOCS6 ACSL1 MEPCE RPS20 RPS18 FOS RPS15A RPS24 CHD7 RGS16 LMO4 ATP5MF PTAFR IER3 PPP1R15A SIGLEC10 HERC5 VSIR DBI IRF8 SF1 CYTH4 MX1 HLA-C LPIN2 RPL41 STAB1 RPL6 IGF1 TLR4 ANXA5 C3AR1 ITGB1 PSME2 TPT1 OTUD1 SRSF3 IFIT3 APBB1IP IFIT1 DDIT3 SPIDR TGFBR1 STING1 ALOX5AP H2AC18 MXD4 SPARC HNRNPA2B1 PIP4P1 NACA MEF2A SPP1 RPL34 KLF3 JUND RPLP1 COX4I1 CCL2 GYPC CD28 KLF2 HHEX KLF6 TM9SF3 RPL39 SH3BGRL MT-ND1 ICAM1 RPL5 RPL36A LITAF EIF4A2 USP53 C5AR1 RPL21 RNASE1 C1QB IER2 EVI2A PFN1 TMIGD2 HMOX1 PARP14 CLTC NDUFB2 SGK1 ADRB2 CD69 ITM2B ARHGAP25 NINJ1 SLC15A3 LY86 RPL8 RPL11 CHI3L2 ARL6IP5 DNAJB6 S100A9 HSPA1A ADORA3 ITM2C CCL4 RGS1 TMEM119 PLXDC1 ATP1B1 PTP4A1 BRI3 CD9 RASAL3 NMRK1 GAL3ST4 SIRPA OPRM1 MKNK1 TOP2A TPM3 FAM53C RPL37A CCL4L2 CPM LAT2 LILRB5 RPL14 MIDN RNASE6 RPS3 HLA-DMA RNF213 BTG2 JAG1 FAM133B HAVCR2 MS4A6A HSP90B1 CALM3 RPL24 RPS14 ATP6V1F TMEM176B SNX6 CEBPB INTS6 SCAMP4 LYL1 IL10RA JUN CCNL1 RPL26 RASGEF1C SLC25A6 RPL12 ABI3 VAMP2 H2BC21 PMP22 SNX18 RPL23A CD300A OLR1 H1-0 CALM1 FCER1G GAS6 RPL38 STAT3 CD48 RPL29 CTSS BIN2 MORF4L2 MAN1A1 APLP2 FCGR3A ZFP36L1 HSPE1 COQ7 CITED2 CANX TSC22D3 P2RY12 GPR34 CXCL8 SERPINB9 ID2 HLA-DPA1 HSP90AA1 S100A8 SSBP2 NPM1 ASAP1 TAGAP ARF4 COLEC12 GTF2B RAC1 COX7C RPL9 SRI GABARAPL1 HLA-B RPL18A RPL36 B3GNT5 PPP1R10 RGL1 PRELID1 CENPF GATAD1 EGR3 OST4 UBL5 CCL3L1 PLEKHO1 IDS C12orf57 ADAP2 EGR1 MTSS1 FRMD4A PCDH12 CHCHD10 NAP1L1 PPM1G TAL1 RPS5 CALHM6 MS4A7 GPR84 HSPA1B GADD45B C6orf62 RPS28 RPL13 SUSD3 COX8A ABCA1 ATF4 NRP1 CLK1 IFNGR1 SAT1 CIRBP TYMP GLIPR1 HLA-E RPS8 CXCL10 TLR2 TRA2A LCP1 VASH1 DOK1 CHMP1B GLUL FTH1 AP2S1 MYO1E RPLP0 PTCH2 GATM PPIG REEP4 IL16 BTF3 NR4A2 MSN MS4A4A RIN2 IQGAP1 MRC1 TUBA1A NIBAN1 IQGAP2 SCN9A MZT2B DDX5 SPNS3 RGS18 LYVE1 MT-CO2 RPL37 P2RY6 CCL8 FLOT1 CELF2 AMD1 CREM RGL2 RPS29 ATP5MG EMID1 RSAD2 CDKN1A SLC38A2 MT-ATP6 NR4A1 INKA1 MKI67 SELPLG CCL4L1 YWHAH EBI3 PLXND1 HTRA1 ATP5F1E GPX1 LTC4S POLR2L PHF20 ABCG2 LAP3 FAU TNFAIP2 TNFRSF1A RPS9 FABP5 LIPA NDE1 PHACTR1 SLC16A3 COXFA4 RPS7 SPRY1 IFITM2 ZNF90 NLRP3 EPSTI1 JDP2 BLVRB RPL3 HLA-DPB1 MYL6 IFIT2 STK4 TIMP1 RSRC2 CCND1 UQCRB RNF166 RAMP1 RPL15 IGFBP4 TFRC STMN1 TASL TMEM107 ALAS1 MPZL1 PFDN5 IGSF21 YME1L1 BRD2 CH25H AGR2 ARHGAP5 COX6C IFI6 DDX3X RPL31 IFRD1 RHOB VSIG4 PRPF38B RAB3IL1 DDIT4 SLC2A3 RPS21 FFAR4 SRGAP2 RPS13 ZFP36L2 ZNF503 SLCO2B1 RGS2 PCBP1 YPEL2 DAB2 PDK4 MT-ND4 RPL10 SERTAD3 SH3BGRL3 GIMAP4 LPAR5 TSPAN14 KCNJ2 FOSB S100A13 CLIC1 LPAR6 TIAM1 RPS4X RPL19 TNFRSF13C RPSA HLA-DQA1 RPS4Y1 B2M RBPJ GPNMB SERF2 OLFML3 UBAC2 SOD2 CD36 NPC2 RTN4 ST6GAL1 BCL2A1 AFF4 SLC31A2 CD14 TBXAS1 SYT6 PMEPA1 ARL4A CCNH ASAH1 PTMS CD86 RPS16 CEBPD DUSP1 XAF1 GPR183 CTSB TMSB10 MEF2C PLA2G7 RPL23 JOSD1 RPL35 STAT1 EIF5 SUCNR1 FTL F13A1 CD59 SCIN RPL22 ZFP36 SLC4A7 BIN1 EEF1D PRDM1 CLEC7A RPL28 TSC22D2 RPLP2 XBP1 ADGRG1 HLA-DRA SRSF7 ARRDC3 RPL10A PRDX1 WWP1 OTULINL SDCBP RPS11 PLK3 TMEM176A P2RY13 METRNL MT2A RPL22L1 IL1RN PMAIP1 RPL13A DRAM1 LGALS1 RPL7A NAMPT TNFAIP3 SIGLEC1 EEF2 ATOX1 CCL3L3 IFI27 AOAH IL18 SAT2 PPA1 OFD1 IFI44L GSTM3 FGF20 S100A11 RPS27 RPS15 SKIL TLE4 ARID5A VIM PYGL SAMSN1 TMSB4X BTG1 CYBB TGFBI LAPTM5 NUDT3 RND3 RACK1 RPL4 CORO1A MAMDC2 MCL1 MT-ND2 H3-3B ITSN1 CCL3 H4C5 IFITM3 ATF7IP2 APOC1 UBA52 RPN2 MT-ND3 IL4I1 STK17A HLA-DRB5 CD44
